Paper: PMC13752435
Gene lists read by software from the paper's tables and supplementary files (Rummagene). Names were converted to human gene symbols, whatever the organism studied; row order is not kept.

Column: ns-26521602-0801-Supplementary-Material-3.pdf-0-No
Genes (8): C4A C6 C3 C5 C12orf57 C7 C9 C2
